Paper: PMC12344368
Gene lists read by software from the paper's tables and supplementary files (Rummagene). Names were converted to human gene symbols, whatever the organism studied; row order is not kept.

Column: fcell-13-1619597.nxml-TABLE_1-Biomarker
Genes (8): LGR5, CD44, EGFR, ABCG2, ITGA6, CXCR4, CD24, PROM1
